Paper: PMC10079687
Source: Rummagene, which extracts columns of genes from supplementary tables. Genes are given as human symbols even where the study used another organism, and not in the table's order.

Column: 41598_2023_Article_32654.nxml--Gene
Caption: shock response (HSR; see Table S2). This core group made up a large proportion (38.**1**)  Comparative expression of molecular chaperones/co-chaperones involved in the heat stress and the unfolded protein response following exposure to AIR and WATER in Western and Eastern P. perna lineagesAdj PAHSA1DNAJA1DNAJA2DNAJBDNAJB6DNAJC7DNAKGroELHSP70HSP70B2HSP71HSP90HSPA1sHSPA4HSPBP1SHSPSHSP domainSTIP1CCT1CCT2CCT3CCT4CCT7HSPA5DNAJC10DNAJC3XBP1ERLINRNF5PDIA4ATF3EIF2AK3EEF2KEIF4ENIF1EIF4GBNIP3LCASP2CASP7TRAF3TNFAIP3DNAJA3PGRP
Genes (33): HSPA4, DNAJB6, CCT2, CASP2, CCT4, EIF4G1, CCT3, TCP1, ATF3, CASP7, AHSA1, DNAJC7, CCT7, EEF2K, EIF2AK3, PGLYRP1, HSPA5, HSPA8, DNAJA3, RNF5, TRAF3, DNAJA1, XBP1, STIP1, TNFAIP3, BNIP3L, DNAJC3, DNAJC10, HSPA1A, DNAJA2, EIF4ENIF1, PDIA4, HSPBP1
